Source: Rummagene, which extracts columns of genes from supplementary tables. Genes are given as human symbols even where the study used another organism, and not in the table's order.

Genes (17): FYCO1, NBR1, ATG4C, TBC1D25, RETREG1, JMY, PLEKHM1, ATG4A, RB1CC1, ATG4B, TAX1BP1, ATG13, BNIP3, FAIM2, STBD1, FUNDC1, ATG4D
Column: KAUP_19_2132040.pdf-0-Unnamed_0

Genes (5): UBR4, ULK2, ULK1, TP53INP2, TP53INP1
Column: KAUP_19_2132040.pdf-1-Unnamed_0

Paper: PMC10240976
